Paper: PMC11009313 (part 2 of 3)
Gene lists read by software from the paper's tables and supplementary files (Rummagene). Names were converted to human gene symbols, whatever the organism studied; row order is not kept.

Column: 41467_2024_47253_MOESM8_ESM.xlsx-iPSC-Unnamed_1
Genes (369): AAAS AARSD1 ABCA1 ABCD4 ABRAXAS1 ACAA1 ACAD10 ACTB ADAM15 ADAM22 AFMID AFTPH AGRN AKR1A1 AKT1 ALDH16A1 ALS2CL AMPD2 ANXA4 AP1G2 APBB3 APOC1 ARFRP1 ARHGAP22 ARHGEF12 ASAH1 ASMTL ATF7IP ATG4D ATL1 ATP5MJ ATP6V0A1 ATPAF2 BCAS3 BCL2L12 BOD1 C11orf98 C1orf116 CABIN1 CCDC142 CCDC24 CCM2L CCNJ CD58 CDC42SE1 CDIN1 CDK11A CDK20 CELSR3 CEP164 CFAP69 CGNL1 CHAF1B CIRBP CLIC1 COL4A6 CPNE1 CRELD1 CSF1 CTC1 CTSA DAGLB DAP3 DAPK1 DBI DCAF5 DDX18 DENND2B DGKZ DMD DNA2 DNAJC11 DNASE1 DPF1 DPH2 DPH7 DPP7 DUSP16 EEF1B2 EIF3I EML2 ENOSF1 ENTPD6 ENTREP2 EPM2A ETHE1 ETV1 EXOSC10 FAAP20 FADS2 FAHD2A FAM168B FAM193B FAM229B FAM53B FANCG FANCI FASN FBH1 FBXL19 FBXW5 FCHO1 FDXR FGFR2 FGFR4 FKTN FLOT1 FOXRED1 FRMD8 GAA GABBR1 GALNT14 GAR1 GARNL3 GAS2L1 GBGT1 GLI1 GPATCH4 GPATCH8 GRB10 GRIPAP1 HDAC1 HDAC10 HDHD5 HDLBP HEXIM2 HNRNPA3 HNRNPK HSCB HSPA8 IFRD1 IFT122 IFT88 INO80C INTS12 IRF7 ITGB1 ITPA KAT14 KAT6A KDM1B KLC4 KLF8 KNTC1 LCORL LDAH LMBR1L LRRC2 LYPLA2 MADD MAP2K2 MAPK12 MAPK9 MAPKBP1 MBTD1 MED17 MFSD8 MICAL1 MICU3 MINDY1 MLPH MPHOSPH9 MPV17L MRPL52 MRPS25 MSANTD7 MUS81 MXRA8 MYH10 MYL6 MYO1B NBEAL2 NCOR2 NDUFAF6 NDUFC1 NEDD4 NEMF NME6 NMRAL1 NR2C2AP NRBP2 NRSN2 NSUN7 NUP54 OVOL2 P2RX4 P3H1 P4HB PABPC1L PANK4 PAPLN PCYT2 PDLIM7 PGAM5 PGBD1 PHF12 PIK3C3 PITRM1 PKD1 PLAAT5 PLCB4 PLXNB1 PMS2 PNPLA8 POC1B POLQ POLR3G POMT1 PPA2 PPAN PPIE PPM1F PPOX PPP1CA PPP6R2 PPT2 PRDM5 PREX1 PRICKLE1 PROM1 PRR5 PSMC3IP PSMD13 PTGES3L-AARSD1 PTK2 PTOV1 RAB15 RABL2B RAD17 RBCK1 RCBTB2 RECQL RELL2 REXO2 RFX1 RILP RNF145 RNF175 RNPEPL1 RPF2 RPS27L RTTN RUBCNL RUSC1 RWDD3 SAMD4A SANBR SAP30BP SAXO6 SENP5 SEPTIN4 SERGEF SH3BGRL SHANK2 SHMT1 SIGIRR SIX5 SLC12A9 SLC1A3 SLC1A6 SLC25A19 SLC25A36 SLC26A6 SLC37A1 SLC38A9 SLC7A3 SLCO3A1 SMC4 SMIM19 SMIM29 SMUG1 SNRNP48 SNRPD2 SNRPN SNX14 SNX5 SOCS4 SPIN2B SPRTN SREK1 SSH3 ST7 ST7L STAG2 STAMBP STON2 SYNE4 SYNGAP1 TAF15 TASOR TBC1D5 TCF7L1 TCF7L2 TCP1 TERT TGFBR1 TIAL1 TIGD7 TIRAP TLL2 TLN1 TMCC1 TMEM116 TMEM177 TMEM230 TMEM25 TMEM259 TMUB1 TMUB2 TNK2 TNKS TNRC6A TRAPPC2L TRIO TTC23 TTPAL TXNDC17 UBE2D4 UBQLN1 UBXN11 UNC119 UNC13D USP10 USP35 USP39 USP51 USP54 UXS1 VIPR1 VPS13A VPS29 VSIG10 WASF3 WDR27 WDR6 WDR86 WDSUB1 XPO1 YBX3 ZBTB1 ZBTB45 ZBTB7B ZC3H14 ZDHHC11 ZDHHC17 ZER1 ZFP57 ZMYM1 ZNF146 ZNF287 ZNF337 ZNF33A ZNF347 ZNF415 ZNF426 ZNF445 ZNF449 ZNF532 ZNF559-ZNF177 ZNF613 ZNF639 ZNF664 ZNF682 ZNF711 ZNF814 ZNF827 ZNF85 ZSCAN31 ZSCAN32

Column: 41467_2024_47253_MOESM8_ESM.xlsx-iPSC-Unnamed_2
Genes (369): AAAS AARSD1 ABCA1 ABCD4 ABRAXAS1 ACAA1 ACAD10 ACTB ADAM15 ADAM22 AFMID AFTPH AGRN AKR1A1 AKT1 ALDH16A1 ALS2CL AMPD2 ANXA4 AP1G2 APBB3 APOC1 ARFRP1 ARHGAP22 ARHGEF12 ASAH1 ASMTL ATF7IP ATG4D ATL1 ATP5MJ ATP6V0A1 ATPAF2 BCAS3 BCL2L12 BOD1 C11orf98 C1orf116 CABIN1 CCDC142 CCDC24 CCM2L CCNJ CD58 CDC42SE1 CDIN1 CDK11A CDK20 CELSR3 CEP164 CFAP69 CGNL1 CHAF1B CIRBP CLIC1 COL4A6 CPNE1 CRELD1 CSF1 CTC1 CTSA DAGLB DAP3 DAPK1 DBI DCAF5 DDX18 DENND2B DGKZ DMD DNA2 DNAJC11 DNASE1 DPF1 DPH2 DPH7 DPP7 DUSP16 EEF1B2 EIF3I EML2 ENOSF1 ENTPD6 ENTREP2 EPM2A ETHE1 ETV1 EXOSC10 FAAP20 FADS2 FAHD2A FAM168B FAM193B FAM229B FAM53B FANCG FANCI FASN FBH1 FBXL19 FBXW5 FCHO1 FDXR FGFR2 FGFR4 FKTN FLOT1 FOXRED1 FRMD8 GAA GABBR1 GALNT14 GAR1 GARNL3 GAS2L1 GBGT1 GLI1 GPATCH4 GPATCH8 GRB10 GRIPAP1 HDAC1 HDAC10 HDHD5 HDLBP HEXIM2 HNRNPA3 HNRNPK HSCB HSPA8 IFRD1 IFT122 IFT88 INO80C INTS12 IRF7 ITGB1 ITPA KAT14 KAT6A KDM1B KLC4 KLF8 KNTC1 LCORL LDAH LMBR1L LRRC2 LYPLA2 MADD MAP2K2 MAPK12 MAPK9 MAPKBP1 MATR3 MBTD1 MED17 MFSD8 MICAL1 MICU3 MINDY1 MLPH MPHOSPH9 MPV17L MRPL52 MRPS25 MUS81 MXRA8 MYH10 MYL6 MYO1B NBEAL2 NCOR2 NDUFAF6 NDUFC1 NEDD4 NEMF NME6 NMRAL1 NR2C2AP NRBP2 NRSN2 NSUN7 NUP54 OVOL2 P2RX4 P3H1 P4HB PABPC1L PANK4 PAPLN PCYT2 PDLIM7 PGAM5 PGBD1 PHF12 PIK3C3 PITRM1 PKD1 PLAAT5 PLCB4 PLXNB1 PMS2 PNPLA8 POC1B POLQ POLR3G POMT1 PPA2 PPAN PPIE PPM1F PPOX PPP1CA PPP6R2 PPT2 PRDM5 PREX1 PRICKLE1 PROM1 PRR5 PSMC3IP PSMD13 PTGES3L-AARSD1 PTK2 PTOV1 RAB15 RABL2B RAD17 RBCK1 RCBTB2 RECQL RELL2 REXO2 RFX1 RILP RNF145 RNF175 RNPEPL1 RPF2 RPS27L RTTN RUBCNL RUSC1 RWDD3 SAMD4A SANBR SAP30BP SAXO6 SENP5 SEPTIN4 SERGEF SH3BGRL SHANK2 SHMT1 SIGIRR SIX5 SLC12A9 SLC1A3 SLC1A6 SLC25A19 SLC25A36 SLC26A6 SLC37A1 SLC38A9 SLC7A3 SLCO3A1 SMC4 SMIM19 SMIM29 SMUG1 SNRNP48 SNRPD2 SNRPN SNX14 SNX5 SOCS4 SPIN2B SPRTN SREK1 SSH3 ST7 ST7L STAG2 STAMBP STON2 SYNE4 SYNGAP1 TAF15 TASOR TBC1D5 TCF7L1 TCF7L2 TCP1 TERT TGFBR1 TIAL1 TIGD7 TIRAP TLL2 TLN1 TMCC1 TMEM116 TMEM177 TMEM230 TMEM25 TMEM259 TMUB1 TMUB2 TNK2 TNKS TNRC6A TRAPPC2L TRIO TTC23 TTPAL TXNDC17 UBE2D4 UBQLN1 UBXN11 UNC119 UNC13D USP10 USP35 USP39 USP51 USP54 UXS1 VIPR1 VPS13A VPS29 VSIG10 WASF3 WDR27 WDR6 WDR86 WDSUB1 XPO1 YBX3 ZBTB1 ZBTB45 ZBTB7B ZC3H14 ZDHHC11 ZDHHC17 ZER1 ZFP57 ZMYM1 ZNF146 ZNF287 ZNF337 ZNF33A ZNF347 ZNF415 ZNF426 ZNF445 ZNF449 ZNF532 ZNF559-ZNF177 ZNF613 ZNF639 ZNF664 ZNF682 ZNF711 ZNF814 ZNF827 ZNF85 ZSCAN31 ZSCAN32

Column: 41467_2024_47253_MOESM8_ESM.xlsx-KiO-Unnamed_1
Genes (338): AARSD1 ABHD14A-ACY1 ABRAXAS1 ADAMTS13 ADAT1 ADGRL1 AGER AGO4 AGPAT4 AHI1 AKAP8L ALKBH6 ANGEL1 ANO8 ANXA3 AP3D1 APBA3 APOM AREL1 ASTE1 ATF7IP2 ATG16L2 ATG4B ATP5MC2 ATP7A AZIN1 BACE2 BAIAP3 BAZ2B BBS2 BCL2L2-PABPN1 BRCA1 BRCA2 C1RL C21orf58 CANT1 CAP2 CAPN15 CC2D1B CCDC138 CCDC146 CCDC150 CCDC159 CCDC28B CCDC30 CCDC57 CCDC74A CDPF1 CENPT CENPV CEP290 CEP55 CERS2 CERS5 CES2 CHAF1A CHCHD3 CHD4 CHD7 CHRD CLEC2D CLN6 COASY COQ6 COQ9 COX7B CPAMD8 CRTC2 CSE1L CSPP1 CUTA DBF4 DCAKD DDR1 DDX39B DECR2 DENND1A DENND6A DENND6B DERL2 DMXL2 DNHD1 DNM1L DPM1 EDEM2 EEF1D EIF2B2 EIF4G3 EMID1 ENTREP3 EP400 EPB41L3 EPHA6 EPS15L1 ERCC6L2 ERG ERRFI1 ETS1 EWSR1 EXD3 EXO5 EYA1 FAAP20 FAM13B FBLN7 FBN3 FBXL20 FBXL6 FBXW11 FCHSD1 FCSK FLNA FLOT1 FSD1L FSIP2 GAB1 GABBR1 GAL3ST3 GGCT GGCX GLS GPALPP1 GSN GSTZ1 GUSB GXYLT2 GYG2 HCN3 HELLS HGS HIBCH HIKESHI HPS3 HSP90AB1 IAH1 IFT25 IKBKB IMMP1L IMPDH2 INO80 IQGAP3 ITGA7 ITIH4 JAKMIP2 JMJD8 KHK KIAA1958 KNDC1 KRIT1 LRPPRC LRRC27 LRRC37A3 LRRFIP2 LRTOMT LUC7L3 LZTS3 MAP2 MAP3K10 MAPK7 MAPT MARK3 MDM4 MEGF6 METRN MFSD11 MICALL2 MKS1 MRPL24 MRPL3 MSH5 MTFR1L MTO1 MTX1 MXD4 MYO3A MYO9A NAV3 NBPF9 NCALD NECAP1 NEDD8 NEMF NFATC2IP NME3 NOXA1 NPRL3 NRBP2 NSMCE4A OGFOD2 OGG1 OTUD7B PACRGL PALM2AKAP2 PAN2 PAN3 PARPBP PCBD2 PCM1 PEAR1 PFKFB2 PGGHG PHB2 PHF11 PHF2 PHTF1 PIGL PIGQ PIGV PIKFYVE PKD1 PLCD1 PLXNB1 PMS2 PNO1 POLD2 POMGNT1 PPOX PRRG1 PRUNE2 PSME1 PSME3IP1 PTGES2 PUS1 RABEP1 RAD17 RBCK1 RBM41 RBSN RCBTB2 RCN3 REC8 RIPOR2 RNF121 RNF123 RNF14 RNF175 RNF185 RNF213 RPL27A RPL34 RPS23 RPS6KB2 RPSA2 RREB1 RSRP1 SAE1 SBF1 SCMH1 SDF2 SEPTIN4 SEPTIN6 SFT2D1 SH3KBP1 SIN3B SLC12A9 SLC25A36 SLC26A11 SLC27A3 SLC35F6 SLC4A3 SLC67A2 SLC71A2 SLC9D1 SMARCE1 SMPD4 SNF8 SNRPN SPIN2B SRGAP3 SRRT SSB ST7 STUB1 SURF1 TACC2 TAF1D TANK TBCD TBL1XR1 TCF3 TCF7L2 TCP1 TCTN1 TET2 TFDP1 TFDP2 THBS3 THOC2 TM7SF2 TM9SF1 TMEM150A TMEM177 TMEM185A TMEM260 TMX3 TNS1 TOP6BL TOX2 TPM1 TPP2 TRABD2B TRIM45 TRIO TRMT2B TRPM7 TSC2 TSLIG1 TUBD1 TUBGCP5 TUT7 TVP23C-CDRT4 UBR3 UBXN11 UBXN2A UNK URI1 USB1 USP19 VCAN VEPH1 WASHC4 WDSUB1 ZDHHC15 ZFP69 ZFYVE19 ZNF133 ZNF266 ZNF274 ZNF320 ZNF331 ZNF333 ZNF33B ZNF561 ZNF626 ZNF708 ZNF711 ZNF737 ZZEF1

Column: 41467_2024_47253_MOESM8_ESM.xlsx-KiO-Unnamed_2
Genes (340): AARSD1 ABHD14A-ACY1 ABRAXAS1 ADAMTS13 ADAT1 ADGRL1 AGER AGO4 AGPAT4 AHI1 AKAP8L ALKBH6 ANGEL1 ANO8 ANXA3 AP3D1 APBA3 APOM AREL1 ARMCX5-GPRASP2 ASTE1 ATF7IP2 ATG16L2 ATG4B ATP5MC2 ATP7A AZIN1 BACE2 BAIAP3 BAZ2B BBS2 BCL2L2-PABPN1 BOLA2-SMG1P6 BRCA1 BRCA2 C1RL C21orf58 CANT1 CAP2 CAPN15 CC2D1B CCDC138 CCDC146 CCDC150 CCDC159 CCDC28B CCDC30 CCDC57 CCDC74A CDPF1 CENPT CENPV CEP290 CEP55 CERS2 CERS5 CES2 CHAF1A CHCHD3 CHD4 CHD7 CHRD CLEC2D CLN6 COASY COQ6 COQ9 COX7B CPAMD8 CRTC2 CSE1L CSPP1 CUTA DBF4 DCAKD DDR1 DDX39B DECR2 DENND1A DENND6A DENND6B DERL2 DMXL2 DNHD1 DNM1L DPM1 EDEM2 EEF1D EIF2B2 EIF4G3 EMID1 ENTREP3 EP400 EPB41L3 EPHA6 EPS15L1 ERCC6L2 ERG ERRFI1 ETS1 EWSR1 EXD3 EXO5 EYA1 FAAP20 FAM13B FBLN7 FBN3 FBXL20 FBXL6 FBXW11 FCHSD1 FCSK FLNA FLOT1 FSD1L FSIP2 GAB1 GABBR1 GAL3ST3 GGCT GGCX GLS GPALPP1 GSN GSTZ1 GUSB GXYLT2 GYG2 HCN3 HELLS HGS HIBCH HIKESHI HPS3 HSP90AB1 IAH1 IFT25 IKBKB IMMP1L IMPDH2 INO80 IQGAP3 ITGA7 ITIH4 JAKMIP2 JMJD8 KHK KIAA1958 KNDC1 KRIT1 LRPPRC LRRC27 LRRC37A3 LRRFIP2 LRTOMT LUC7L3 LZTS3 MAP2 MAP3K10 MAPK7 MAPT MARK3 MDM4 MEGF6 METRN MFSD11 MICALL2 MKS1 MRPL24 MRPL3 MSH5 MTFR1L MTO1 MTX1 MXD4 MYO3A MYO9A NAV3 NBPF9 NCALD NECAP1 NEDD8 NEMF NFATC2IP NME3 NOXA1 NPRL3 NRBP2 NSMCE4A OGFOD2 OGG1 OTUD7B PACRGL PALM2AKAP2 PAN2 PAN3 PARPBP PCBD2 PCM1 PEAR1 PFKFB2 PGGHG PHB2 PHF11 PHF2 PHTF1 PIGL PIGQ PIGV PIKFYVE PKD1 PLCD1 PLXNB1 PMS2 PNO1 POLD2 POMGNT1 PPOX PRRG1 PRUNE2 PSME1 PSME3IP1 PTGES2 PUS1 RABEP1 RAD17 RBCK1 RBM41 RBSN RCBTB2 RCN3 REC8 RIPOR2 RNF121 RNF123 RNF14 RNF175 RNF185 RNF213 RPL27A RPL34 RPS23 RPS6KB2 RPSA2 RREB1 RSRP1 SAE1 SBF1 SCMH1 SDF2 SEPTIN4 SEPTIN6 SFT2D1 SH3KBP1 SIN3B SLC12A9 SLC25A36 SLC26A11 SLC27A3 SLC35F6 SLC4A3 SLC67A2 SLC71A2 SLC9D1 SMARCE1 SMPD4 SNF8 SNRPN SPIN2B SRGAP3 SRRT SSB ST7 STUB1 SURF1 TACC2 TAF1D TANK TBCD TBL1XR1 TCF3 TCF7L2 TCP1 TCTN1 TET2 TFDP1 TFDP2 THBS3 THOC2 TM7SF2 TM9SF1 TMEM150A TMEM177 TMEM185A TMEM260 TMX3 TNS1 TOP6BL TOX2 TPM1 TPP2 TRABD2B TRIM45 TRIO TRMT2B TRPM7 TSC2 TSLIG1 TUBD1 TUBGCP5 TUT7 TVP23C-CDRT4 UBR3 UBXN11 UBXN2A UNK URI1 USB1 USP19 VCAN VEPH1 WASHC4 WDSUB1 ZDHHC15 ZFP69 ZFYVE19 ZNF133 ZNF266 ZNF274 ZNF320 ZNF331 ZNF333 ZNF33B ZNF561 ZNF626 ZNF708 ZNF711 ZNF737 ZZEF1

Column: 41467_2024_47253_MOESM8_ESM.xlsx-RPE-Unnamed_1
Genes (470): ABCB6 ABHD11 ABHD12 ABHD14A-ACY1 ABHD17A ACAD10 ACAD8 ACADVL ACCS ACTA2 ACTN1 ACTN4 ADAMTSL5 ADCK1 ADGRB2 ADSS1 AFDN AKAP10 ALDH3B1 ALDOA AMDHD2 AMPD3 ANAPC2 ANKRD13A ANKS3 AP1G2 AP5Z1 APBA3 APEX1 APOC1 APOL2 APOO ARHGAP23 ARHGAP4 ARHGEF10L ARHGEF40 ARL16 ARMCX2 ARRDC1 ARSA ASNS ASPHD1 ASS1 ATP5IF1 ATP5MK ATR ATXN3 BABAM2 BAIAP2 BANF1 BEND7 BEST1 BIN1 BORCS5 BRAT1 BRI3 C1QTNF1 C1orf174 C1orf35 C9orf50 CAD CARHSP1 CARS1 CBY1 CCDC136 CCDC24 CCDC92 CCNP CCSER2 CD151 CD81 CDC42SE1 CDNF CENPN CENPT CENPV CENPX CEP192 CEP68 CFAP410 CHRNA3 CHTOP CIMAP3 CLCC1 CLDN19 CLDND2 CLHC1 CLK3 CLN6 CNOT3 CNTROB COL20A1 COL9A2 COMMD4 COMTD1 COPZ2 COQ6 CORO1B COX11 COX15 CREM CSAD CSNK1D CSNK2A2 CTC1 CTU2 CUL7 CUTA DALRD3 DBI DBT DCAF7 DCDC1 DDX39A DDX41 DDX51 DEAF1 DECR1 DEDD2 DEMA1 DENND2B DENND6B DGKA DGUOK DIS3L2 DMKN DNAH1 DNAJB2 DNAJC19 DPH5 DRC10 DRC12 DTYMK DXO ECHDC2 EEF1D EGFL8 EIF2B5 EIF3B ELOC ENO1 ENSA EPHB3 EPS8L2 EXD3 EXOSC9 FAAP20 FADS2 FAM174C FAM228B FAM234A FASTK FAT1 FBF1 FHOD1 FLOT1 FLT3LG FLVCR2 FMR1 FN1 FZD6 GABARAP GALT GATD1 GEMIN2 GFAP GFUS GLMP GMPPA GORAB GRIPAP1 GTF2F1 GTF2IRD1 GTPBP1 GTPBP3 GUK1 HAUS1 HAUS4 HAUS5 HCFC1R1 HDAC7 HEATR5B HID1 HIF3A HMBS HMGN5 HMOX2 HNRNPA2B1 HOOK2 HPS1 HSPBP1 HTRA2 IFT122 IL17RC IMMP1L IMMP2L INO80E INTS11 INTS6L IRF3 IRF9 ISG15 ITGA7 IZUMO4 JMJD7-PLA2G4B JTB KIF12 KLC1 KLC4 KRIT1 LAMB2 LAS1L LETMD1 LIN7B LMF1 LMO1 LRRC14 LRRC23 LRSAM1 LSM2 LSM8 MAMDC4 MAN2C1 MAP2K2 MAP3K6 MAP4K1 MAP4K3 MDP1 METRN METTL21A METTL26 METTL27 METTL3 MIB2 MICAL1 MICALL2 MICOS13 MIF4GD MIIP MINK1 MIPOL1 MKS1 MMAB MORC4 MROH1 MROH6 MRPL32 MRPL9 MRRF MST1 MTMR3 MUC1 MUTYH MVD MYL6 MYO18A NAA38 NAA40 NACA NADSYN1 NAPRT NCAPH2 NDRG2 NDST2 NDUFA13 NDUFA3 NDUFAF1 NDUFS4 NEURL4 NFATC4 NIT2 NLRX1 NME5 NMRAL1 NOL6 NPM1 NPRL2 NPRL3 NR4A1 NT5DC2 NTNG1 NUBP2 NUDCD2 OBSCN OCEL1 OGFOD2 P3H4 P4HA2 PAAF1 PABPC1L PABPN1 PAM16 PARP2 PBXIP1 PCBP4 PCGF1 PCYT2 PDLIM7 PFDN5 PFKFB4 PFKP PGS1 PHYKPL PI4KA PIDD1 PIGQ PKM PKP4 PLAC9 PLD3 PLEKHA8 PLK5 PLXNB2 PLXNB3 PNCK PNKP PNPLA7 PODXL POLD1 POLG POLRMT PPOX PPP1R16A PQBP1 PRDM2 PRMT7 PSMG3 PSMG4 PTK2 PTMA QARS1 QTRT1 RAB24 RAB3IL1 RABGGTA RANGRF RAP1GAP RARRES2 RBM3 RBM4 RDH5 REC8 REV1 REX1BD RGR RHOT2 RHPN1 RIPOR1 RNF167 RNF181 RNF7 ROBO3 RPAIN RPL23 RPL29 RPL7L1 RPL8 RPP30 RPS10 RPS15 RPS29 RPS6KB2 RPUSD1 RSPH9 RTTN RUFY2 RWDD3 S100A4 SAR1B SBNO2 SCARB1 SCMH1 SCNN1D SCRN2 SEC11A SENP5 SERF2 SETDB1 SEZ6L2 SFI1 SH3BGRL SH3BP2 SH3TC1 SIDT2 SIRT6 SKA2 SLC13A3 SLC16A11 SLC16A8 SLC22A5 SLC25A23 SLC27A3 SLC27A5 SLC2A11 SLC35D2 SLC37A4 SLC66A2 SNRNP25 SNRNP70 SNRPN SNX15 SPAG4 SPATC1L SPRY2 SREBF1 SSR4 ST3GAL4 ST3GAL5 STAT6 SUGCT SYMPK TAF11 TAF1C TAF1D TBCE TCTN1 THOC6 TIMM17B TIMM50 TMCO6 TMEM218 TMEM259 TNFRSF14 TONSL TPM1 TPM2 TPM3 TPTEP2-CSNK1E TREX2 TRIM16 TRPM1 TRPM3 TRPM4 TRPT1 TSPAN17 TSPAN32 TTC21A TTC23 TTLL3 TTYH1 TUBD1 UBA1 UBL5 UBTF UCKL1 ULK2 UPF3A UXT VPS51 WDR54 WDR91 WWP2 YAF2 YBEY YJEFN3 ZBTB45 ZDHHC4 ZFP1 ZFPL1 ZHX3 ZNF254 ZNF467 ZNF527 ZNF567 ZNF589 ZNF638 ZNF653 ZNF680 ZNF875 ZNG1B

Column: 41467_2024_47253_MOESM8_ESM.xlsx-RPE-Unnamed_2
Genes (472): ABCB6 ABHD11 ABHD12 ABHD14A-ACY1 ABHD17A ACAD10 ACAD8 ACADVL ACCS ACTA2 ACTN1 ACTN4 ADAMTSL5 ADCK1 ADGRB2 ADSS1 AFDN AKAP10 ALDH3B1 ALDOA AMDHD2 AMPD3 ANAPC2 ANKRD13A ANKS3 AP1G2 AP5Z1 APBA3 APEX1 APOC1 APOL2 APOO ARHGAP23 ARHGAP4 ARHGEF10L ARHGEF40 ARL16 ARMCX2 ARRDC1 ARSA ASNS ASPHD1 ASS1 ATP5IF1 ATP5MK ATR ATXN3 BABAM2 BAIAP2 BANF1 BEND7 BEST1 BIN1 BORCS5 BRAT1 BRI3 C1QTNF1 C1orf174 C1orf35 C9orf50 CAD CARHSP1 CARS1 CBY1 CCDC136 CCDC24 CCDC92 CCNP CCSER2 CD151 CD81 CDC42SE1 CDNF CENPN CENPT CENPV CENPX CEP192 CEP68 CFAP410 CHRNA3 CHTOP CIMAP3 CLCC1 CLDN19 CLDND2 CLHC1 CLK3 CLN6 CNOT3 CNTROB COL20A1 COL9A2 COMMD4 COMTD1 COPZ2 COQ6 CORO1B COX11 COX15 CREM CSAD CSNK1D CSNK2A2 CTC1 CTU2 CUL7 CUTA DALRD3 DBI DBT DCAF7 DCDC1 DDX39A DDX41 DDX51 DEAF1 DECR1 DEDD2 DEMA1 DENND2B DENND6B DGKA DGUOK DIS3L2 DMKN DNAH1 DNAJB2 DNAJC19 DPH5 DRC10 DRC12 DTYMK DXO ECHDC2 EEF1D EGFL8 EIF2B5 EIF3B ELOC ENO1 ENSA EPHB3 EPS8L2 EXD3 EXOSC9 FAAP20 FADS2 FAM174C FAM228B FAM234A FASTK FAT1 FBF1 FHOD1 FLOT1 FLT3LG FLVCR2 FMR1 FN1 FZD6 GABARAP GALT GATD1 GEMIN2 GFAP GFUS GLMP GMPPA GORAB GRIPAP1 GTF2F1 GTF2IRD1 GTPBP1 GTPBP3 GUK1 HAUS1 HAUS4 HAUS5 HCFC1R1 HDAC7 HEATR5B HID1 HIF3A HMBS HMGN5 HMOX2 HNRNPA2B1 HOOK2 HPS1 HSPBP1 HTRA2 IFT122 IL17RC IMMP1L IMMP2L INO80E INTS11 INTS6L IRF3 IRF9 ISG15 ITGA7 IZUMO4 JMJD7-PLA2G4B JTB KIF12 KLC1 KLC4 KRIT1 LAMB2 LAS1L LETMD1 LIN7B LMF1 LMO1 LRRC14 LRRC23 LRSAM1 LSM2 LSM8 MAMDC4 MAN2C1 MAP2K2 MAP3K6 MAP4K1 MAP4K3 MDP1 METRN METTL21A METTL26 METTL27 METTL3 MIB2 MICAL1 MICALL2 MICOS13 MIF4GD MIIP MINK1 MIPOL1 MKS1 MMAB MORC4 MROH1 MROH6 MRPL32 MRPL9 MRRF MST1 MTMR3 MUC1 MUTYH MVD MYL6 MYO18A NAA38 NAA40 NACA NADSYN1 NAPRT NCAPH2 NDRG2 NDST2 NDUFA13 NDUFA3 NDUFAF1 NDUFS4 NEURL4 NFATC4 NIT2 NLRX1 NME5 NMRAL1 NOL6 NPM1 NPRL2 NPRL3 NR4A1 NT5DC2 NTNG1 NUBP2 NUDCD2 OBSCN OCEL1 OGFOD2 P3H4 P4HA2 PAAF1 PABPC1L PABPN1 PAM16 PARP2 PBXIP1 PCBP4 PCGF1 PCYT2 PDLIM7 PFDN5 PFKFB4 PFKP PGS1 PHYKPL PI4KA PIDD1 PIGQ PKM PKP4 PLAC9 PLD3 PLEKHA8 PLK5 PLXNB2 PLXNB3 PNCK PNKP PNPLA7 PODXL POLD1 POLG POLRMT PPOX PPP1R16A PQBP1 PRDM2 PRMT7 PSMG3 PSMG4 PTK2 PTMA QARS1 QTRT1 RAB24 RAB3IL1 RABGGTA RANGRF RAP1GAP RARRES2 RBM3 RBM4 RDH5 REC8 REV1 REX1BD RGR RHOT2 RHPN1 RIPOR1 RNF167 RNF181 RNF7 ROBO3 RPAIN RPL23 RPL29 RPL7L1 RPL8 RPP30 RPS10 RPS15 RPS29 RPS6KB2 RPUSD1 RSPH9 RTTN RUFY2 RWDD3 S100A4 SAR1B SBNO2 SCARB1 SCMH1 SCNM1 SCNN1D SCRN2 SEC11A SENP5 SERF2 SETDB1 SEZ6L2 SFI1 SH3BGRL SH3BP2 SH3TC1 SIDT2 SIRT6 SKA2 SLC13A3 SLC16A11 SLC16A8 SLC22A5 SLC25A23 SLC27A3 SLC27A5 SLC2A11 SLC35D2 SLC37A4 SLC66A2 SNRNP25 SNRNP70 SNRPN SNX15 SOD2 SPAG4 SPATC1L SPRY2 SREBF1 SSR4 ST3GAL4 ST3GAL5 STAT6 SUGCT SYMPK TAF11 TAF1C TAF1D TBCE TCTN1 THOC6 TIMM17B TIMM50 TMCO6 TMEM218 TMEM259 TNFRSF14 TONSL TPM1 TPM2 TPM3 TPTEP2-CSNK1E TREX2 TRIM16 TRPM1 TRPM3 TRPM4 TRPT1 TSPAN17 TSPAN32 TTC21A TTC23 TTLL3 TTYH1 TUBD1 UBA1 UBL5 UBTF UCKL1 ULK2 UPF3A UXT VPS51 WDR54 WDR91 WWP2 YAF2 YBEY YJEFN3 ZBTB45 ZDHHC4 ZFP1 ZFPL1 ZHX3 ZNF254 ZNF467 ZNF527 ZNF567 ZNF589 ZNF638 ZNF653 ZNF680 ZNF875 ZNG1B

Column: 41467_2024_47253_MOESM8_ESM.xlsx-RO-Unnamed_1
Genes (1421): AAAS AADAT AAMDC ABCA1 ABCA2 ABCC8 ABCD4 ABHD11 ABHD18 ABHD3 ABI1 ABI2 ABI3BP ABLIM2 ABTB1 ACAA1 ACAD11 ACADVL ACAP3 ACBD4 ACER3 ACIN1 ACSF3 ACTL6A ACTN2 ACTN4 ACTR1B ACTR6 ACY1 ADAM10 ADAM15 ADAM8 ADAM9 ADARB1 ADGRB2 ADK AFTPH AGAP1 AGER AGO1 AGPAT3 AGPAT5 AHI1 AIFM1 AIFM3 AK8 AKAP9 AKR1C1 AKR1C2 AKT2 ALG8 ALKBH8 AMPD2 AMPD3 AMT ANAPC5 ANAPC7 ANK3 ANKMY1 ANKRA2 ANKRD10 ANKRD11 ANKRD16 ANKRD24 ANKRD26 ANKRD54 ANKRD6 ANO7 ANXA6 AP1G2 AP1S2 AP1S3 AP2A2 AP4M1 APBB2 APBB3 APLP1 APP ARAP1 ARAP3 ARB2A ARFGAP1 ARFGAP2 ARFGEF2 ARFIP1 ARHGAP17 ARHGAP39 ARHGAP5 ARHGEF1 ARHGEF12 ARHGEF17 ARHGEF2 ARHGEF28 ARHGEF40 ARID1B ARL13B ARMCX2 ARMCX4 ARMH1 ARMH3 ARMH4 ARPC4-TTLL3 ARSA ARSJ ARVCF AS3MT ASAP2 ASB13 ASGR1 ATG10 ATG13 ATG4A ATG4B ATG7 ATL2 ATP11C ATP2B1 ATP6AP2 ATP7A ATP9B ATPAF1 ATRX ATXN2 AUP1 AZIN1 AZIN2 B4GALNT4 B9D1 BAG6 BAIAP2L2 BAP1 BAZ2B BBS2 BBS9 BCAS3 BCAS4 BCAT2 BCL9L BCO2 BICD1 BIN1 BLTP1 BLTP3A BOD1L1 BPTF BRD10 BRD2 BRI3 BSG BTBD10 BTN3A2 C10orf143 C11orf65 C12orf75 C18orf54 C1QTNF6 C20orf96 C2CD5 C2orf15 C2orf92 C4A C6orf136 C8orf58 CA9 CAB39L CABLES1 CACNA1A CACNA1G CACNB2 CADM4 CALM2 CAMK1 CAMK2D CAMK2G CAMKK1 CAPN10 CAPS2 CAPZB CARD19 CARF CARMIL3 CASK CATSPERG CBX3 CC2D1B CC2D2A CCAR1 CCDC136 CCDC159 CCDC171 CCDC34 CCDC40 CCDC51 CCDC57 CCDC74A CCDC82 CCM2 CCNYL1 CD46 CD47 CD99L2 CDC14B CDC26 CDC42BPA CDHR3 CDK10 CDK19 CDK20 CDK7 CDKL5 CDO1 CDPF1 CEP120 CEP126 CEP20 CEP290 CEP70 CEP95 CFAP119 CFAP144 CFAP221 CFAP96 CGREF1 CHAC2 CHD2 CHD6 CHD9 CHGA CHID1 CHMP2A CHPF2 CHPT1 CHRNB4 CHTF8 CIAO2A CIB2 CIT CLASP1 CLCC1 CLCN2 CLCN5 CLHC1 CLIP1 CLMB CLMN CLN3 CLTA CMC2 CNBP CNIH1 CNKSR1 CNOT8 COA1 COA8 COG3 COG7 COL11A2 COL13A1 COL16A1 COL25A1 COL4A5 COL5A2 COL6A2 COL9A1 COMMD3 COMMD4 COPE COQ5 CORO6 CP CPSF1 CPT1B CPT1C CPT2 CRB1 CRB2 CREM CRIM1 CRYBG3 CSE1L CSNK1D CSNK2A2 CTBS CTNNAL1 CTSL CTTN CUL5 CUL9 CUTA CUX2 CXXC1 CYB5R2 CYRIB DAB2 DAG1 DAPK1 DBF4 DBF4B DCAF6 DCAF8 DCLRE1C DCP2 DCTN3 DDB1 DDR2 DDX18 DDX46 DDX52 DENND1A DENND2B DENND5A DENND6B DESI2 DGCR6L DGUOK DHPS DHRS11 DHRS4 DHRS4L2 DHRS7 DHRSX DHX30 DHX35 DIXDC1 DLG1 DLG4 DMAP1 DMXL2 DNAAF11 DNAI7 DNHD1 DNM2 DOCK3 DOCK4 DOCK7 DOT1L DPF3 DPM2 DPP4 DPP8 DPY19L2 DPY19L3 DPY30 DRAM2 DRC10 DRC12 DRC9 DSE DSN1 DTNB DTYMK DUSP15 DXO DYNC2I2 DZANK1 ECT2 EDEM2 EDRF1 EEF1D EFCAB12 EFEMP1 EFEMP2 EFTUD2 EIF2AK3 EIF2D EIF3E EIF4A1 EIF4G1 EIF4G3 EIF5 ELMO2 ELMOD3 ELN ELP2 ELP3 EMC1 EME2 EMILIN1 EML4 EML5 EML6 ENC1 ENKD1 ENO1 ENOSF1 ENTPD6 EP400 EPB41 EPB41L1 EPB41L2 EPHA2 EPS15 ERBIN ERCC1 ERCC8 ERMARD ERP29 ERVK3-1 ESYT1 ETFDH EVI5L EXD2 EXO5 EXOC7 EXOSC2 EXOSC8 EYA1 EYA2 F7 FAHD2A FAIM FAM114A1 FAM120AOS FAM120B FAM135A FAM13B FAM149B1 FAM168A FAM219B FAM221A FAM227B FAM228B FAM76B FAN1 FANCG FANK1 FARSB FASTK FBRS FBXL19 FBXO4 FBXO7 FBXW5 FBXW9 FCHSD1 FDPS FERMT2 FERRY3 FHIT FHOD3 FIBP FIRRM FKBP10 FKBP7 FLCN FLII FLNA FLNB FLNC FLOT1 FLOT2 FMNL3 FMR1 FNBP1L FREM1 FRMD5 FUCA2 FXYD1 GAB1 GAD1 GALE GALNT11 GALT GAPVD1 GATAD2A GCDH GCFC2 GDPD2 GDPD5 GGA2 GGCX GGT7 GIGYF2 GINM1 GIT2 GLMP GMPR2 GNB1 GNE GNPAT GNPDA2 GOLGA2 GOLIM4 GOSR2 GPR180 GPR61 GRAMD1A GRAMD1B GRB10 GRIA2 GRIK2 GRIK4 GRK4 GRK5 GSN GSTM4 GTF3A GTPBP3 GUK1 GULP1 GUSB HAUS2 HCFC1R1 HDAC10 HDAC11 HDAC5 HDAC7 HECTD1 HERC4 HEXA HEXD HGH1 HIP1R HIPK1 HIPK3 HLA-DMA HM13 HMG20B HMGCL HMGN2 HNRNPA1 HNRNPA2B1 HNRNPF HNRNPM HR HS1BP3 HSD17B14 HSDL2 HSF4 HSPBP1 HTT HYCC1 IBTK ICE2 IDE IDH3A IDH3B IDS IDUA IFT172 IFT22 IFT88 IGFLR1 IGSF9B IL18BP IL6ST ILDR2 ILK IMPDH1 INF2 ING4 INO80C INO80E INPP5B INTS11 INTS13 INTS2 INVS IQSEC2 IREB2 IRF2 IRF9 ITGA7 ITGAE ITM2A ITPRID2 ITSN1 IVD IZUMO4 JAG2 JMJD1C KANSL3 KATNAL1 KATNBL1 KATNIP KCNAB3 KCNMA1 KDM1A KDM4B KDM5C KDM8 KHK KHSRP KIAA0319L KIAA1328 KIF12 KIF13A KIF21A KIF27 KIFC3 KLC1 KLC4 KLHDC1 KMT5B KRIT1 KSR1 KTN1 L3HYPDH LAMP2 LBHD1 LCN12 LDAH LDHA LEF1 LETM2 LETMD1 LGMN LHPP LIAS LIG1 LMTK1 LMTK3 LOC128125816 LPIN1 LPXN LRCH3 LRCH4 LRP2BP LRP8 LRRC23 LRRC40 LRRC41 LRRC46 LRSAM1 LSM14B LSM8 LSS LTBP3 LTBP4 LYST MACROH2A1 MADD MAGI2 MAK MALT1 MAMDC4 MAN2B1 MAN2C1 MANEAL MAP2 MAP2K2 MAP3K4 MAP4K1 MAP4K3 MAP7 MAPK12 MAPK15 MAPKAP1 MAPRE3 MARCHF3 MARF1 MARK3 MAST1 MAT2A MATCAP1 MATCAP2 MATN2 MAZ MBD1 MBNL2 MCCC2 MCF2L MCF2L2 MDH2 MDP1 ME2 ME3 MEAF6 MECR MED12L MED13L MED20 MED22 MEGF11 METTL23 METTL3 MFAP3L MFF MFGE8 MFSD8 MGA MGAT5B MGLL MGME1 MICAL1 MIER1 MINDY3 MIS12 MITF MKRN3 MLEC MLH1 MLLT1 MLLT10 MLX MLXIP MMP24 MMS19 MNMIP1 MOB2 MON1B MORF4L2 MORN1 MPI MPPE1 MPRIP MPV17 MPZL1 MRI1 MRPL19 MRPL43 MRPS10 MRPS11 MRPS35 MSH5 MSI1 MSMO1 MSTO1 MT1X MTA1 MTCH2 MTDH MTF2 MTHFD2 MTIF2 MTMR1 MTMR3 MTOR MTRF1 MTRFR MTX1 MUTYH MVD MXRA7 MYBBP1A MYLK MYO10 MYO15B MYO18A MYO6 MYO7A MYO9A MYO9B MZF1 NAA16 NADK NAGK NAGLU NAPB NAPRT NAT9 NAV2 NBN NBPF15 NBPF9 NCAM1 NCAPD3 NCKAP1 NCKAP5L NCOR2 NDE1 NDEL1 NDUFA10 NDUFB10 NDUFB5 NDUFC1 NDUFS2 NDUFS4 NDUFV1 NDUFV2 NEDD1 NEDD4L NEMF NEO1 NEURL4 NFASC NFAT5 NFE2L1 NFU1 NHS NISCH NIT2 NKAIN4 NME5 NMRAL1 NNT NOL11 NOL3 NONO NOP14 NOVA1 NPDC1 NPEPPS NPHP4 NPM1 NPM2 NPR2 NPRL3 NQO2 NR1H3 NR4A1 NRDC NRXN2 NSD2 NSMF NT5C2 NUDT22 NUDT5 NUMA1 NUP133 NUP35 NUP42 NUP54 NUP85 NVL NWD1 NXNL2 OARD1 OAZ1 OBI1 OBSCN OBSL1 OCEL1 ODAD4 ODF2 OGDH OPHN1 ORC2 OSBP2 OSBPL9 OTULIN P2RX4 P3H3 PABPC1L PABPN1 PACSIN2 PADI2 PAFAH2 PAK4 PALM PARN PAX8 PAXX PC PCBP2 PCBP3 PCBP4 PCLO PDCD11 PDCD2L PDCD4 PDE1C PDE6B PDE7A PDIA2 PDIA5 PDLIM3 PDLIM5 PDLIM7 PDZD2 PDZD4 PEBP4 PEDS1-UBE2V1 PER1 PFAS PGAP2 PHB2 PHF2 PHKG2 PHLDB1 PHOSPHO2 PHRF1 PHYHD1 PI4KB PICALM PICK1 PIEZO1 PIGB PIGC PIGS PIGT PIK3C2A PIK3C2B PILRB PIP4K2C PITPNB PITPNC1 PKD1 PKDCC PKIG PKM PKN2 PLCB4 PLCD4 PLCG1 PLD3 PLEKHA5 PLEKHA6 PLEKHA7 PLEKHG2 PLPP1 PLPP5 PLSCR1 PLXNB1 PLXNB3 PMS1 PMS2 PNCK PNMA3 POC1B POLA1 POLB POLI POLL POM121C POMT2 PORCN POU2AF1 POU6F1 PPFIBP1 PPFIBP2 PPHLN1 PPIA PPOX PPP1R12B PPP1R21 PPP1R3E PPP2R3C PPP2R5C PPP5C PPWD1 PQBP1 PRDM5 PREB PREPL PRIMPOL PRKRA PROM1 PROM2 PRPF40A PRPF8 PRR13 PRR5L PSAP PSAT1 PSMC5 PSMG3 PTCD3 PTDSS2 PTK2 PTK2B PTMS PTP4A3 PTPN18 PTPRD PTPRF PTPRG PTRH1 PUM2 PUS1 QRSL1 QSOX2 QTMAN RAB18 RAB22A RAB24 RAB2B RAB34 RAB7A RABGAP1L RABGEF1 RABL2B RABL3 RACK1 RAD54L2 RALGAPA1 RALGAPB RALGPS1 RAN RANGRF RAP1GAP2 RAPH1 RARS2 RASSF4 RBM23 RBM5 RCOR3 RECQL4 REPIN1 RFFL RFX1 RFX5 RGL2 RGS11 RHBDD2 RHBDF1 RHOJ RILP RIPK1 RLBP1 RMC1 RNF121 RNF130 RNF146 RNF181 RNF216 RNF4 RNFT1 ROBO3 RPAIN RPE RPGR RPL13A RPL41 RPLP1 RPP30 RPRD1A RPRD1B RPS14 RPS15 RPS16 RPS24 RPS3A RPS6 RPS6KA4 RPS6KA6 RPS6KB2 RPS6KC1 RREB1 RSKR RSPH1 RSPRY1 RSRC2 RTCA RTN2 RUFY2 RUSC2 RWDD1 RWDD2A S100A13 SACM1L SAFB2 SAMD11 SAMD4B SANBR SAXO4 SAXO6 SCAMP3 SCAP SCARB1 SCMH1 SCO2 SCRIB SCUBE3 SCYL1 SCYL3 SDCCAG8 SDF2 SEC14L2 SEC16A SEC23A SEC23IP SEC24B SEC31A SELENOW SEMA3B SEMA4C SEMA5A SEMA6C SEMA6D SENP5 SENP6 SEPTIN2 SEPTIN8 SERF2 SERP2 SERPINE2 SETX SFI1 SFXN1 SFXN5 SGPL1 SH2B1 SH3GLB2 SH3KBP1 SH3PXD2A SH3YL1 SHISA4 SHTN1 SIPA1L1 SKIC3 SKP2 SLAIN2 SLC12A4 SLC1A7 SLC22A17 SLC23A2 SLC25A12 SLC25A26 SLC25A29 SLC25A36 SLC29A3 SLC2A11 SLC2A8 SLC30A6 SLC35D4 SLC35E3 SLC37A3 SLC38A1 SLC38A10 SLC38A3 SLC38A5 SLC39A6 SLC45A4 SLC4A5 SLC50A1 SLC5A6 SLC66A1 SLC66A2 SLC6A9 SLC7A6 SLC8A1 SLC9D1 SLMAP SLX9 SMAP1 SMARCA1 SMARCD3 SMC2 SMG7 SMG9 SMN1 SMPD4 SMPDL3A SMTN SMYD2 SNAP91 SNF8 SNRPD2 SNRPE SNRPN SNX27 SNX4 SOCS7 SORBS1 SORL1 SOS1 SP110 SPACA9 SPAG1 SPAG8 SPAG9 SPATA6 SPEF2 SPEG SPG11 SPG7 SPIDR SPIN1 SPIRE1 SPIRE2 SPNS1 SPOCK3 SPPL2A SPTBN5 SRBD1 SRCIN1 SRGAP3 SRP9 SRPK1 SRRM1 SRRM3 SRSF10 SSR1 ST3GAL5 ST6GAL1 ST7L ST8SIA2 STAU2 STIM1 STK33 STK36 STK38 STRADA STX18 STX3 STYXL1 SUGP2 SUGT1 SULF1 SULT1A1 SUN1 SUPT3H SURF1 SUSD1 SVIL SWI5 SYNE1 SYNE2 SYNGR1 SYNRG TACC2 TADA2A TAF11 TAF1B TAF6L TAOK2 TARS2 TASOR2 TASP1 TATDN3 TBC1D15 TBC1D20 TBC1D5 TBCD TBCE TBCEL TBP TCEA2 TCEANC2 TCERG1 TCF25 TCF3 TCF7L2 TCTN1 TEAD1 TEAD3 TET1 TET2 TEX10 TEX2 TEX261 TFG TFPT THNSL2 TIAL1 TIMELESS TIMM50 TJP1 TLE2 TLK1 TM7SF2 TM7SF3 TMC6 TMEM117 TMEM120A TMEM120B TMEM129 TMEM14B TMEM18 TMEM184C TMEM201 TMEM205 TMEM231 TMEM255B TMEM63B TMEM67 TMEM98 TMPO TNC TNIK TNRC18 TOM1 TP53BP1 TP53I11 TPD52L2 TPM1 TPM4 TPRA1 TRAF5 TRAP1 TRAPPC3 TRAPPC4 TRIM16 TRIM2 TRIM26 TRIM69 TRIM9 TRIO TRIP11 TRIQK TRMT1 TRMT10B TRMT13 TRMT61B TRMU TRPC1 TRPC4AP TRPM3 TRPT1 TRRAP TSEN2 TSLIG3C TSPAN19 TSPAN9 TSPOAP1 TSPYL2 TTC21A TTC21B TTC31 TTLL4 TUBGCP3 TUBGCP5 TUFT1 TUT1 TUT7 TXNDC11 TYK2 U2AF2 UAP1 UBA3 UBA5 UBAP2 UBE2K UBE2V1 UBR7 UBXN11 UBXN6 UCKL1 UGGT2 ULK3 UNC13A UNK UNKL UPP1 UROS USP1 USP15 USP25 USP30 USP34 USP4 USP48 UTP11 VAC14 VANGL2 VAPB VASH2 VCAN VEGFA VEGFB VEZT VLDLR VMP1 VPS13B VPS13D VPS16 VPS26A VPS26B VPS33B VPS37A VPS39 VPS53 VPS9D1 WASF1 WASF3 WASHC1 WDPCP WDR17 WDR25 WDR27 WDR54 WDR62 WDR70 WDR75 WDR83 WDR90 WIPI2 WNK1 WNK2 WSB1 XPO4 YAF2 YPEL5 YTHDC2 ZBED11 ZBTB1 ZBTB25 ZBTB45 ZCCHC7 ZCRB1 ZCWPW1 ZFAND4 ZFP62 ZFP69 ZFX ZFYVE16 ZFYVE19 ZMAT3 ZMYM4 ZMYND11 ZMYND8 ZNF133 ZNF140 ZNF202 ZNF207 ZNF267 ZNF311 ZNF384 ZNF397 ZNF44 ZNF446 ZNF516 ZNF518A ZNF540 ZNF566 ZNF573 ZNF585A ZNF596 ZNF638 ZNF654 ZNF655 ZNF665 ZNF827 ZNF841 ZNF880 ZNG1E ZRANB2 ZSCAN21 ZSCAN30 ZSWIM8
